Paper: PMC4216662
Gene lists read by software from the paper's tables and supplementary files (Rummagene). Names were converted to human gene symbols, whatever the organism studied; row order is not kept.

Column: v1.xml-TABLE_1-Unnamed_2
Genes (29): APOL3, BST2, CCL20, CCL5, CTSS, CXCL11, CXCL5, HSH2D, IFI27, IFI35, IFI6, IFIT1, IFIT2, IFIT3, IL1A, IL23A, IL32, IRF7, IRF9, ISG15, LY96, MX1, MX2, PSMB9, PTX3, RELB, RIGI, TAPBPL, ZFP36

Column: v1.xml-TABLE_2-10_Gy_single_dose
Genes (6): APOBEC3G, AZU1, CFB, HDAC5, IFIT1, IFIT3

Column: v1.xml-TABLE_3-Unnamed_2
Genes (11): CFB, EFNB1, GBP3, IFI27, IFIT1, IFIT3, LGALS3BP, LY96, MAF, NMI, PLA2G4C
